Paper: PMC4304568
Source: Rummagene, which extracts columns of genes from supplementary tables. Genes are given as human symbols even where the study used another organism, and not in the table's order.

Column: joa0226-0126.nxml--Gene
Caption: Reverse transcriptase-PCR analyses were performed as previously described (Barboni et al. **2**)  Primer sequences used for RT-PCRGADPHOvineCOL1COL3TNMDBos TaurusTHBS4SCXBOCNNANOGSOX2TERTOCT4A
Genes (7): BGLAP, NANOG, SCX, SOX2, TERT, THBS4, TNMD
